Paper: PMC6557398
Source: Rummagene, which extracts columns of genes from supplementary tables. Genes are given as human symbols even where the study used another organism, and not in the table's order.

Column: v1.xml-Table_1-Bookmarking_factor
Genes (10): RUNX2, RBPJ, PARP1, BRD4, GATA1, CTCF, FOXI1, ORC1, KMT2A, FOXA1
